Paper: PMC9718428
Source: Rummagene, which extracts columns of genes from supplementary tables. Genes are given as human symbols even where the study used another organism, and not in the table's order.

Column: Table5.XLSX-Sheet1-23_overlapping_genes
Caption: Click here for additional data file
Genes (21): ATP6V0E2, CD4, CD52, CSN1S1, FPR3, GAMT, ITGB2, JCHAIN, KAZALD1, KIF11, LST1, MGAT4C, MMP3, NELL1, PLA2G15, PLAAT4, PTGDS, SELL, TAC1, TNFRSF11A, TPX2

Column: fgene-13-1036156.nxml--Primers
Caption: Real-Time PCR system (Roche Diagnostics GmbH, Forrenstrasse 26,343, Rotkreuz, Switzerland) with the following primers (**Table 2**)  Primers used for RT-qPCR amplificationCD4SELLCD52ITGB2GAPDH
Genes (5): CD4, CD52, GAPDH, ITGB2, SELL
